Source: Rummagene, which extracts columns of genes from supplementary tables. Genes are given as human symbols even where the study used another organism, and not in the table's order.

Genes (7): LAG3, CTLA4, HAVCR2, CD28, TNFSF4, CD226, ICOS
Column: fimmu-11-615941.nxml--Genes
Caption: extracted DNA at −80°C. We selected SNPs associated with T-cell immune checkpoints (summarized in **Table 1**)  Selected genes and SNPsTIM3CD28TNFSF4CTLA4PD1ICOSDNAM1LAG3

Paper: PMC7874092
